Paper: PMC4580625 (part 22 of 22)
Source: Rummagene, which extracts columns of genes from supplementary tables. Genes are given as human symbols even where the study used another organism, and not in the table's order.

Column: pone.0138726.s006.xlsx-random_modules-rand_482
Genes (67): SLC35F6 KCNT2 PRKAB2 RAB33A ZNF805 KCNS3 SYT14 THUMPD2 SLK CNN3 SPATC1 PHC2 NMNAT1 TAS2R8 NCS1 GTF3C6 DAPK1 PEAR1 RNF10 CX3CR1 DAZAP2 PHOSPHO1 RRP12 NLGN4X EGR1 CATSPERG GINS1 KIR3DL3 H4C5 ERP29 TMEM26 LRRTM3 OR8G1 NKX2-1 MAP3K7CL ZNF665 ARID3C CAPN7 ASB7 NALF1 CCR6 CYP11A1 OR2T35 PEX2 SLC18A3 NOL6 LRRC4B UNC93B1 UNG FOXR2 LSM2 CRCP NAPG ZDHHC22 H3C12 SKAP1 PQBP1 NLN VSTM1 ANKRD6 COX5A HLA-G VGF AGAP9 SLC12A1 PPP2R2C ADRB2

Column: pone.0138726.s006.xlsx-random_modules-rand_483
Genes (70): GEM CAPN5 ZNF831 POLR1E ANKRD33 FANCD2OS LRRC57 CX3CL1 RAB1B PLCG1 CTXN3 DRC4 IGFBPL1 CALY MBD3L3 TGIF2 TMEM14A LY6G6F NMI IRF2BPL GPHA2 TMEM179B OR5AK2 COPS7A ADAP1 ARMC12 CIMAP1D LIF ZNF862 URB1 CD47 SEZ6L ERI2 CEL DRAXIN NBEAL1 MDC1 PRAMEF18 NMT1 ATF2 MYCBPAP CDK15 WDPCP BLOC1S4 ANKRD13C NKX1-1 KAT8 ARPP19 PAIP2 CSK COXFA4L2 MATN3 IL36A DNAJB8 SLC39A14 ATP9A CAPRIN2 DKK4 LNX2 ZNF470 GGA2 ZNF503 TMEM179 FOXP4 RAET1L TNNI2 ROBO2 XKRX PDE4C APOM

Column: pone.0138726.s006.xlsx-random_modules-rand_484
Genes (72): C6orf47 ABITRAM GIT1 OR5D14 STAP2 CCL26 ALDH1A2 SERPIND1 ST3GAL4 GZMA HSD17B10 RCOR2 MAGED2 MED11 FKBPL USP44 EFHC2 CLTCL1 HSDL1 PLOD3 PSMB9 MYO18B ITGBL1 SSBP3 MRPL46 BZW1 CNOT3 PRH2 ELOVL1 OR8A1 TFAM BAG3 MYCN ECH1 PCDHGA3 CRTC2 MEIS1 OR5B21 HSPA14 PLA2G4E TTC17 PZP GTPBP2 UBE2U TARM1 PCSK2 RIDA CACNA1I SLCO1C1 DDX18 FOXA3 CHCHD6 MBOAT7 SLC25A14 KANK3 SENP3 PTX3 HYCC1 PAK4 C8orf58 GRK3 ZNHIT2 CCL11 LPCAT4 E2F1 MDH2 TTC7B CD226 LSMEM2 CFC1B SMIM29 DSC3

Column: pone.0138726.s006.xlsx-random_modules-rand_485
Genes (65): CLDN10 ARHGEF11 MAPK13 SPTLC3 TBC1D2 ZNF148 CCDC43 EOMES LSM2 IL15 C6orf47 AHSG DAB2 AHDC1 EIF5B LILRB4 SPATA31A3 NRN1 SPMIP4 RAPGEFL1 ADRA2B ALG12 DEFB107B CYP8B1 ZNF8 CERS6 TGIF2LX KL IL36B DMRTA1 CLDN17 NEUROD4 TBC1D3G ODF2L DGAT2L6 SGSM2 ZNF276 CLTCL1 S100A13 RPA4 ACSM5 SPRYD4 NLK PPP1R18 CCRL2 ZNF556 IDNK SBNO2 SMCO4 OR2M7 ULK1 TMEM138 BRME1 NIPA1 SPNS2 FAXDC2 GP6 SCAPER ANGPT4 JPT1 INSL3 EXOC8 FSAF1 MRPS15 POT1

Column: pone.0138726.s006.xlsx-random_modules-rand_486
Genes (64): ARFIP2 FGG WDSUB1 MAP7D2 CD274 ZBTB22 ZNF44 TMEM107 CKS1B NAP1L4 UBAC2 YEATS2 DHX58 CDHR2 ACO1 GLRX2 RRN3 BAHD1 APOF OR2B3 TRIO ZSCAN10 ADAM18 ING4 MYCBP2 CWC27 TSC2 ACAP2 ICAM1 TLR7 ARHGAP15 ATP6V0A1 LRATD2 CDSN SPTSSB FSD1 MMEL1 TRPV2 FAU HS2ST1 NAP1L2 C6orf141 CTAG1B LTA LY75 ZNF575 TFAP2D PHACTR1 HSPA4L OR4D10 KLK11 FOXO6 CLYBL GJE1 SLFN12 ACTG1 PDE1A KCTD15 IQCF2 RASAL3 NRG1 DIPK1C PRSS58 LIPT2

Column: pone.0138726.s006.xlsx-random_modules-rand_487
Genes (63): GPR27 SCN2A SEC22A DBH ANKRD24 POU3F3 ZNF488 RNASE10 MORF4L2 DEFA3 EFCAB12 HLA-DQB3 FCGR3B FOXO1 ZNF256 LEPROT ELF1 PAX5 ZNF397 PDF PDE4A MYO19 CCDC74A TMEM184B RILP ERAP1 STK31 EML5 PFKFB2 TSC1 DNTTIP2 BTBD2 RPP25 KCNK13 RXRB MAP3K9 PGR CA3 MS4A1 GSTCD LIPN OR8H2 CUL3 CHCHD6 INTS12 TRAK2 COL4A6 SMPD4 PCMTD2 TRMT13 ARHGAP12 VCX3A IL19 MASP1 RPS18 SETD1A NUDCD3 GPR161 CCDC68 EPS8L3 SPA17 PPCS FAM163B

Column: pone.0138726.s006.xlsx-random_modules-rand_488
Genes (62): MOBP OR2T2 CFI FBXL19 TMEM247 OSCAR CTAGE4 NKX2-1 RWDD3 FGF19 PLAAT5 WDR41 TSC1 SRPX USH2A MAN2B1 SSX2IP SERBP1 HEPHL1 CRYL1 SGCZ RUMY2 ECEL1 GATD3 RPS11 CADM3 PLK5 FASTKD1 MAP3K12 OR2B3 LINGO1 H2BC21 PSMB3 AQP4 OR2J2 ZNF16 ANK1 EXOSC3 ORC3 LEUTX SPIN2A CDY1B FAM9A TCTN3 VRK2 HAL NANOS1 SELENOI NQO2 DDB2 FKBP5 DDX41 LIAS NPL ANGPTL8 KLB CEPT1 MAGEB1 AGMO SPP2 SLC39A7 WDR38

Column: pone.0138726.s006.xlsx-random_modules-rand_489
Genes (55): GPT ZBTB6 BPIFA2 CLN5 RSPO3 CLEC19A AGAP4 COG4 XAGE1B APOH OR10C1 PSMB8 RBM10 FAAP20 MDM2 MS4A2 MRPS11 HARBI1 MID1 DXO TOM1 INSL3 PYY TFDP2 OR51A2 TMEM235 SLC26A7 B3GNT3 STARD7 ARL5C STKLD1 CTNNA1 KLF2 GNL1 BICD1 CRYL1 DENND2B OR4K5 FXYD3 CAMTA1 TNXB TMA16 CEBPG TRIP12 AVEN MEOX1 GP5 DYRK1B PPP1R18 SH3GL3 COL24A1 RPSA ANKRD35 PLP2 TBC1D19

Column: pone.0138726.s006.xlsx-random_modules-rand_490
Genes (67): CHMP4C DERA MON1B AIF1 PGM5 SH3GLB1 RPLP0 EXOC3L4 USP3 IL20RA PAPLN GABARAP ZFHX4 CDH3 LACTB2 WDR17 BDKRB1 STEAP1B PPP4R3C TOM1 BLVRA GTF2H4 STIMATE-MUSTN1 NPY1R BRD1 HSD3B7 TARM1 CIART TNXB CYP4F8 GLYCTK PLEKHG7 ZNF45 SPMIP8 PCDH20 CD28 TRIML1 TMEM229A FTMT TRAF2 MNT SSRP1 STX3 DUSP10 CCNA1 FAM161A ANKLE2 CYP4Z1 TRIM3 CDYL2 KRABD2 COL1A2 ANKRD13A CSNK1D VPREB1 NOS2 FN3KRP FAM216A KLHDC7B ANP32D CADM1 SYT11 PHF20 SLC25A23 KCNC1 PIGV SOX30

Column: pone.0138726.s006.xlsx-random_modules-rand_491
Genes (66): TRIOBP RNLS SLC43A2 TYMS PEF1 RNF25 TGIF1 TMEM74B NEUROD4 CACTIN SLC6A15 PRMT1 AK7 GABBR1 TRIM37 RUMY1 CYP24A1 CCND1 PAQR7 APOA1 ZPBP CLDN1 HLA-DPA1 CD14 CCT6B ATP1A2 AKAP13 CXCL11 ABITRAM MBNL3 LDLRAD3 NOA1 GBA3 CDC42BPA MYOM2 TSEN34 SYTL1 PLA2G12A HMGA2 APLP2 PCOLCE SLC39A4 COMMD9 KRTAP10-10 HEG1 TSHZ2 SEMA4F MAD2L2 CELF5 COQ2 DIP2B DOK3 CTR9 ZNF714 POU5F1 RANGRF MRPL40 PAFAH1B2 ATP2A1 ZDHHC8 SEC24C TINAG TVP23B GAGE4 HOMER1 THRAP3

Column: pone.0138726.s006.xlsx-random_modules-rand_492
Genes (71): FAM151A LST1 MGP TRAIP FCGR2C COL11A2 CNGA2 VPS35L ADAM15 MASP2 UCP1 PABPC1L2B RSPO2 KCNV1 AS3MT UCK1 ZNF438 ASF1A SEC16B ZSCAN5B NUDT16L1 COX19 USP33 KAT7 FNDC3B PEX11B MSI1 GSTM4 NOTCH1 TXNDC17 CDHR4 SERPINB3 GNG4 PLEKHA4 SMIM20 ABTB2 KRTAP9-8 MSH5 ZNF394 NIPSNAP1 AMIGO2 LCE1D PRR18 LCNL1 MGA HCAR3 PRKRIP1 OR4F29 USP14 PLEKHG1 PHB1 SLCO2A1 ARID5A PIN1 SNX9 YIPF1 TRIM25 ZBTB40 XAGE1B DNPH1 PHYHIP SLC7A1 KRTAP9-1 PLAA PTPN13 POLE2 LEFTY2 HABP2 TSHZ2 BLID CD70

Column: pone.0138726.s006.xlsx-random_modules-rand_493
Genes (62): NR1H2 ACACB NUP153 MPP7 NTN5 MTMR9 SH3GL1 HES7 ART4 IFT27 SEMA5A NLRX1 PANK1 ROBO1 MANSC1 TEX35 NME1 TAL2 TOR3A PCSK9 SRRM1 ZKSCAN1 LSMEM1 TSPO PRKAA2 PASD1 PBX4 MAN1A2 DYNLT2 EIF4G1 TNFAIP8 CATSPERG NDE1 SLC46A3 SNAPC1 BTNL8 NKX6-2 QSOX1 FBLL1 RPGR STIL GK3 SMARCE1 CLEC4G ARHGAP9 ZNF547 TMEM231 LAMP2 PRR23C AKR1B15 KRTAP19-2 CFL1 SMPD2 PHC2 PACSIN2 GIN1 TAAR2 MYO1C MICB STX19 FKBP5 NXF3

Column: pone.0138726.s006.xlsx-random_modules-rand_494
Genes (72): PUM3 GALR1 ANKS1A MTF2 RAC2 ZNF816-ZNF321P ETV5 PRKAG3 UBQLN2 FICD ABCD1 PALM3 C9orf40 F9 PEX1 HLA-F ARL13B ACTG2 PPP3R2 TNN LMAN2 GIPC1 KCND3 HLA-DQB1 OR2T12 QPRT CNTN5 EFCAB5 PCYT1A KCNK17 PCDH7 DHX16 KMT2E HRH3 VCX2 CHST6 NEFH PKMYT1 TESPA1 BTNL2 ZNF616 SV2A CCDC9 SH3TC2 C1QBP RBM4 FDX2 CHGA DEPDC4 CORT SLC35E4 EXOSC5 KIF3B CEP126 ZBTB18 NHERF2 YIPF5 ARHGAP18 TASP1 PSG4 HSPB9 BRIP1 RBM12B PITHD1 TUT7 DEFB4A GPR61 SUPT16H FRAT1 DDO H4C8 COPS8

Column: pone.0138726.s006.xlsx-random_modules-rand_495
Genes (65): PRCC OR1L6 SLK CFAP299 PHC1 GCHFR CD86 RNF170 MSRB1 GFRA4 AGR3 IRF2BPL ATP1B2 HTR3C CLRN1 NCF1 ATP6V1F ENOX2 SLC25A1 OR51Q1 ABCB5 COPS9 CRYL1 FOXF1 TRIML1 TMBIM1 CMKLR2 ATP6V0A1 SESN1 PRAC2 HM13 HDAC10 CEP43 SKIC2 DKK1 SLC5A11 ANLN TJP3 PRMT9 ASIC5 TRIM73 SNRNP25 ITGB5 LRRC30 UGT1A10 ALYREF SUSD6 FAXDC2 NR2F6 RGSL1 DEPDC4 HDAC11 PKP3 CCDC71L SETBP1 CCR3 ATP7B TLX2 DNASE1L1 NDUFV2 ZNF658 C6orf15 HERC4 C10orf53 RAG2

Column: pone.0138726.s006.xlsx-random_modules-rand_496
Genes (55): ITIH2 COL2A1 THBS3 MTAP ATP8A1 SERPIND1 SMAD6 MFAP3L SYNGR4 NECTIN2 SNX7 ACVRL1 TNFRSF1B KCND3 RHBDL2 SRFBP1 RNF213 DONSON DGKZ MBD2 GTF3C4 HMGN2 MTRES1 DPY30 SPOCK3 CSDC2 EXO5 RHOG GSPT2 ACTMAP PTPN2 RPP21 PAXIP1 ARHGAP35 VARS1 ACP6 TMED5 EIF4EBP1 TMEM35A ZDHHC11 KRT13 DIAPH3 ZNF567 TNFSF12 ALKBH8 TINAG HLA-DPA1 TAF9 RAB11FIP5 TPM1 KLHL7 GTPBP6 ZNF280B DEFB107B D2HGDH

Column: pone.0138726.s006.xlsx-random_modules-rand_497
Genes (65): MT-CO1 PALD1 KEL PANK4 SLC5A11 VAMP1 MCCD1 CKMT2 IER3 GABRG3 EIF3F TRIM69 LIPT1 CMKLR1 ROCK2 ZCCHC4 CFAP119 POTEC ZSWIM7 MED12 EFR3A CA12 OR7G2 ZNF839 SAMD4A CBX1 HSP90B1 MTCH2 CLIC1 FOXH1 KIF2B PRSS21 TMEM203 CAVIN4 OR5T2 CCDC144A NT5DC3 TLR8 BRMS1L OR4K14 ETHE1 NOTCH4 DEFB130A HLA-DMB SSTR2 PIK3C2B GOLM1 RPS6KA3 HOXD13 TMEM221 AIFM2 SFXN5 RNF13 COL13A1 RAP1A TSPAN3 IL15 OR5V1 RELN CHM TLCD4 PEPD CFAP61 KRT78 CNTNAP5

Column: pone.0138726.s006.xlsx-random_modules-rand_498
Genes (65): DNAAF19 HOXB1 PPIL1 ZNF347 TATDN2 IK TCEAL2 KAT2A METTL27 CEP63 GEMIN8 EIF2S2 ECI2 KIAA1549 TTK ALKBH7 LACC1 TSR2 HGF MSH5 ACTBL2 GFI1 FAM234A MIXL1 FAM110D APOA4 RGL3 WIPF3 GNAI3 CLDN11 EHD4 IL10 MMS22L SYBU ATP5F1D GPR18 GLT1D1 ENPP6 TRPV5 RPS6KA3 UBE2A F8 MTMR10 ICAM2 MS4A4A TRIM16 H2BC21 MOK DIRAS1 EML6 AXDND1 EPM2A BSPRY SPINT3 BTN3A3 NCEH1 TBX20 FKBP7 INPP5J LRCH2 MRPL14 DEFB121 CDKN2A OR1L4 LCP2

Column: pone.0138726.s006.xlsx-random_modules-rand_499
Genes (74): ZNF717 BICDL2 NOL6 GP1BB INPP5B MYL1 SPATA46 IGSF9 TMEM270 DERL1 DCAF12L2 IFI6 DDO TRRAP TTL ZBTB43 DIPK1A PLCD3 CDH8 FKBP7 SHMT2 TSPYL1 SPICE1 ARFGEF3 CD44 MIPEP IL19 SPATA7 CIRBP SAE1 KLHL10 KIR2DL2 OR2G6 PPP1R1C RGL2 INA GABRA5 ADAMTS4 BPNT1 SRL OSBPL6 OR51F1 PSMD7 ZNF737 VSIG1 ZNF627 ALDH1L2 KDELR2 KLC4 FLYWCH1 PRRC2A POU5F2 GABPB2 MRPL49 DNAJC24 PCSK5 DKK3 SLIT2 ASB13 GALNT9 ADAM15 TFPT CHRM3 TDRD10 LILRB1 TEX28 HSD17B8 CYSTM1 FAM133A AGBL2 PSMC1 ADAMTSL3 AFAP1 TMED10

Column: pone.0138726.s006.xlsx-random_modules-rand_500
Genes (63): CFAP54 ASTE1 CNDP2 TRAF4 GSTA1 CCDC200 COQ2 MAGEB2 EMC10 SAPCD2 ARHGAP24 CXorf49 C12orf57 BTNL2 OPLAH EIF2AK4 SSX1 ROBO4 SLC22A3 ARMC3 BCORL1 GGA3 PPP1R12A LRRC52 PYROXD1 OR10S1 MAP1A GSN ROBO2 SYCE3 CCL21 FAM204A CCR4 RS1 ASGR2 MBOAT7 HHATL LBX2 TMEM248 DDX39B SIGMAR1 PPP1R11 CDYL CNOT11 COL6A2 FOXRED2 FAM120C FEN1 ZNF248 AEN AFM C16orf89 DCUN1D5 RALA LAMTOR4 ANGPTL8 SLC7A5 MED24 LMOD2 ZC3H12A NUP88 ALDH1A3 FCHSD1

Column: pone.0138726.s006.xlsx-random_modules-rand_501
Genes (70): EML6 HUNK PLA2G12A EDIL3 TSLIG3C CELSR2 SLC9D1 GP6 TEKTL1 EDN2 FDFT1 CNTN6 SPP1 GGT5 HIF1AN STAT5B CASP4 PGAM5 YIPF4 OR8K3 CPEB2 SYNGR3 ZNF627 C6orf136 NUTM1 HS3ST4 POTEM DDOST CLK4 EFHD1 NEK7 PROCA1 THNSL1 ANKRD7 MGAT5 CENPK ASTN1 PIGH FAM3B CHRM2 LAIR1 OPN4 RDM1 GTF3C5 LBP GYS2 NUP85 HS3ST3A1 LRRC74A CRAT KCNH2 TAS2R31 P2RX2 CATSPERQ BTF3 TMEM145 C9orf152 CAMSAP3 PDE6H GNG13 QPCTL GPR61 CBFB TMEM74B MAPKAPK5 LSM2 DNAJB6 UAP1 PDGFRB VPS54

Column: pone.0138726.s006.xlsx-random_modules-rand_502
Genes (65): PTPN2 TBC1D3H DCUN1D5 BBS5 RUBCN C17orf58 SVBP SPMIP8 TMEM201 GPHRB GAGE13 RNASEH2A PDE8B CIB2 PRKD2 PRUNE1 MPP2 HEPACAM2 NOTCH4 FGFR4 SUCLG2 OR5C1 DEDD2 ANXA13 BAG4 NRN1L GTPBP8 SH2B3 TSC22D1 ZNF69 ZNF233 ZNF716 CARHSP1 HS3ST6 SLFN11 B4GALT2 CAPN14 ELL2 ULBP2 VWA7 ABHD12B NEMP2 SCAF11 SLC28A2 KRTAP4-1 TPX2 TOX2 MYBPHL FMN1 PUS3 NEU1 OR51S1 PSMD3 SACK1H TAS2R31 CETN1 CNTRL NFE2 ITIH4 TSEN34 KANK2 H2BC26 MT1M TCF7L2 IDE

Column: pone.0138726.s006.xlsx-random_modules-rand_503
Genes (63): RSRC2 ABHD12 CCT5 DDX39B C14orf180 RAB9B BRD2 TMEM236 MME ACTA1 PRADC1 CCDC3 SON PSG2 MANSC4 ZNF789 CEMIP LRRIQ4 RBMY1B DUOX1 UFM1 PCIF1 RGS5 RBM48 RAB37 SNX22 OR2B3 PLVAP WDR75 AP5Z1 ARHGAP15 DNAJA1 UBR4 LHPP BLCAP TECPR2 BHLHE22 WIF1 SRGAP2B MEGF11 TMEM219 ZNF358 NAA38 ZNF3 STXBP5L RNF220 TREM2 CIART CCDC91 KTI12 TPSB2 FAM111B ISM2 CEACAM5 ATXN3L POFUT2 ANKRD9 TRIM15 VTN GIGYF2 CRTAM ZNF23 G6PD

Column: pone.0138726.s006.xlsx-random_modules-rand_504
Genes (65): SLC41A2 CIART SH3BP5 SERGEF CAMP PICK1 TULP2 OR12D1 RCSD1 KAT6A SYNPR SAMHD1 ZRANB1 KBTBD12 CAV2 RUSC1 CHCHD3 STUM CDRT15 CCNJL PSORS1C1 TBC1D16 COMT TFCP2 MNMIP1 GINS2 TCTN1 ZBTB35 PHLDA1 ARID1A LRRC8D TSEN34 RASA1 TAS2R7 SYNE1 RSAD2 BRD2 TREH PIM1 CCDC62 NEU4 CIAO2A XRRA1 CXCR6 GIMAP6 LRRC47 ITGB5 BPIFA3 GRPEL2 SSX2B ACOT8 ADGRG1 FIBP ANAPC16 RFX4 PDE6G ARSG S1PR4 SYNDIG1L PLEKHB2 SIGLEC16 TMC4 KCTD20 CCDC28A ELF3

Column: pone.0138726.s006.xlsx-random_modules-rand_505
Genes (70): SORCS3 CEP126 C6orf136 REXO4 ZNF22 PDE12 RRP12 ENAM SDC1 UBE2E2 FOXJ2 LARP4B SCN5A CDKL4 OR51V1 REEP1 PRAMEF22 PRPF6 PDCD10 STOM CYP4Z1 RNF182 HLA-DQA1 ANKDD1B INSYN2B SERPINA4 ETV7 NHLH2 SLC29A2 PDSS1 ABCE1 CTNNA3 ZNF226 BAX LAMB1 CHTOP TMPRSS11B NCR3 PBX2 HSPA8 FFAR3 RPS10 ANKRD7 ENTPD5 TBX15 CNTN2 CDH23 GPR27 NOL12 RDH13 KCNJ4 NMRAL1 LILRA2 PUM3 BHLHE41 PFDN4 ZNF354C VHL TTC22 TENT5B SCAND3 HACD1 MCHR2 PPIAL4F EIF1AY UFC1 CAST TUB SLX4IP EFHD2

Column: pone.0138726.s006.xlsx-random_modules-rand_506
Genes (62): RCBTB2 CTAGE1 SPTA1 PVALB FAM9A LY6G5B GPR21 RSPH4A ZNF521 TMEM245 PTHLH PRKCH WHR1 CTSE PEX14 CRYL1 ADM2 TRIM10 DYNC2H1 LILRA1 KIF15 HTR1F SERPINB13 VPS9D1 DIPK1C GPR78 TMEM139 ACADVL SNCB KCNB1 KIR3DL1 CCDC87 UMOD DDIT4L LSP1 GPANK1 METTL8 GAGE2A NFAT5 PDE6G MAP3K15 PGM3 UBE2Z APOBEC4 ARHGAP32 THUMPD1 TAF3 TNFSF12-TNFSF13 KDM1B PRRG1 HS6ST1 PRRT2 APP TFR2 HSD3B2 GMCL1 GINS3 PRPH2 MYBL2 CD59 ATOH7 OXNAD1

Column: pone.0138726.s006.xlsx-random_modules-rand_507
Genes (66): PEX11A SLC2A5 IL36G PTPRZ1 SLAIN1 SCN7A SV2B RAB30 LIN7A ORC2 PAX2 LCK PRR29 RBSN SUV39H1 ANKRD6 RDH14 GALC ZNF211 IAPP KCNK3 SMIM26 CAPN10 CYBA DSC3 HINFP PCDHA6 SERPINB2 HLA-B TEPSIN PROZ CTHRC1 GJC3 GPC2 SPNS3 MCAT DNAAF10 C1QBP TANC2 KCNQ1 SLC45A2 RGS21 DDR1 SMO LOXL4 SLC25A1 CPA1 CAMKK2 ACP6 HHLA1 MYO7A OR2J1 CREG1 ZNF665 SLC17A7 OR2Y1 QKI HIBADH DNAH8 MIEF1 E2F5 OR10Q1 NPNT SMAD3 SBF1 EEIG2

Column: pone.0138726.s006.xlsx-random_modules-rand_508
Genes (71): TADA3 TECRL PUS3 SYNE2 OR52I1 CD68 NPB HSPA12B SLC46A1 ZNF211 OR1E2 TRMT2B RND3 KRTAP5-8 FBXW11 GABBR1 FAHD1 MRPS18B GREB1L OR9G1 C2orf72 DNAJC3 CTNND1 SLC49A3 CFAP91 POGLUT1 TMEM107 CLEC4A C6orf15 GUCA2B ENTPD6 CHD4 SLC25A30 FAF2 METAP1 PPIAL4D CCR4 SLC9B2 MAP3K1 NPM3 NRXN3 SAMD3 C19orf67 FAM161B ZNF99 NEU1 OPTC TUBA3C H2AB1 TBCE OR2AG2 BACH2 BMI1 USPL1 SPIN4 FBXL18 KDM3B NSMCE3 CNOT2 KANSL1 ITLN2 CLEC7A ERN1 CYP2J2 EIF4EBP1 AADACL2 DISP3 COL12A1 TAS2R50 EPS8 GPR22

Column: pone.0138726.s006.xlsx-random_modules-rand_509
Genes (61): HIVEP3 ZNF891 PAGE4 COA6 SDR42E1 RASD1 CIB4 KATNAL1 SNX16 NDST4 LIN7A MPG ABCB11 SNAPC2 DNAH5 PLAC8 PVALEF ZNF880 MANF SATB1 OR10P1 COPS7B HLA-DMB DHFR ITGA4 RAB35 HOXB5 TBPL2 NEMP1 FAM110C SPINK5 METTL25 FBXO39 NACAD CA5A CIAO2A GPSM1 OR4S2 ESRP2 QKI FEZF2 TWIST1 HTR5A RPL22L1 C16orf86 TCAF1 POLR2A ZBTB41 TPCN1 EXOSC7 CEACAM5 SLC27A2 UBQLNL PPP1R14D ZNF391 AARS1 IFT122 TM4SF18 CAPS2 PRMT2 VMA22

Column: pone.0138726.s006.xlsx-random_modules-rand_510
Genes (70): DGKQ CPA5 SLC26A2 XIAP MCOLN2 TXLNA MKRN2 RETSAT RESF1 RCC1 F8A2 BIRC7 PYGL GNPTAB SCN4A SLC7A11 ACAP2 SDCCAG8 FSCN3 SSTR4 NR1I3 CHFR ESF1 SPG7 NCR3 PRKAG2 ZNF821 ERN1 TUFM CILP OR4C16 MTHFD1L EDN3 DTWD2 CORO1A TTC7A KLRC1 WTAP CDH9 NT5E FCN3 PRPF39 CD14 PCDHB8 PSMD12 DNAL1 ELP5 ICAM1 ARHGEF9 OR51A7 C15orf62 UNC13D NXPE3 NLRP2 CMAS OR2B3 KDM7A PRKAA2 BRIX1 HSD17B8 CEBPZ FCGR1A OR6F1 CYP3A7 TCTN3 NDFIP2 CBR3 C1orf94 VCX EIF4H

Column: pone.0138726.s006.xlsx-random_modules-rand_511
Genes (64): MPL SSH2 SLC34A2 PREX1 ZNF606 ST6GALNAC6 GP6 COP1 PACC1 TRIM58 RNF138 ALOX15 MPZL3 CYP2D6 DNAH17 LY96 CCDC81 CADM4 OTUD6B TRIM45 RALYL STRADA ZNF780B CHST9 OR51I1 COL2A1 SDE2 KRTAP4-8 MDP1 RTN4RL2 RTL8B ZNF45 RPL35 CYP2W1 TCF19 KRTAP5-9 C10orf90 GLP1R AKT1 EFHC2 PLA2G6 ALG10B TADA1 MIF SPCS3 ISY1-RAB43 NLRP7 RBMXL1 FLOT1 H2AC4 OR2M7 HSPA1L ZNF821 DRD3 RDM1 PGPEP1 IPO7 DDX47 RAG1 SFMBT2 MNT RAD51D CD44 VWA7

Column: pone.0138726.s006.xlsx-random_modules-rand_512
Genes (63): CR2 OR10Q1 HIRA RNF5 FGFBP1 OPHN1 OR52N2 IKZF1 HGSNAT KRTAP12-3 MRPL3 EEA1 H1-1 CLIC1 NKPD1 EXPH5 SPINT3 OR8J1 CTAG1B CD164L2 KRTAP4-4 DYNC1I1 NDST2 OR7C1 PYGB SLC2A4RG SLC48A1 HBP1 SGCD SSBP4 NGB CTDSP1 ASH1L GIMAP1 TMEM184A TIGD1 CFB IL6ST TDRD9 VPS11 SYT16 DSG4 KCNMB2 GADD45B ASB4 VSTM1 PLA2G1B ACOT9 MICU3 C1QL3 CLDN24 FOXA1 GBP5 RARRES2 ORC6 TRIM31 ZNF484 ALDH1L2 DGCR8 HMGB1 BLK ZSWIM8 CHRNA6

Column: pone.0138726.s006.xlsx-random_modules-rand_513
Genes (68): TAF9B UGGT1 KLHL22 NDUFS2 TANC2 CAMLG PACC1 TMEM205 APOA5 CDX2 EIF2B2 FGG ZNF74 RETREG2 IPO9 SLC14A1 OR8B12 SRSF12 FBXO30 EPGN C9orf57 ASB12 HSD3B1 IL2RB BCL11A PEMT UPRT FZD9 RNF32 NBEA DNAJC10 NXT1 HMGB2 DHX57 NRM CFB SMAD9 MBOAT7 ARL5C TBC1D9 DNAJC21 RTP1 OSR1 SERPINE3 BAG6 YTHDC1 UBE3B H3C11 DDX21 KCNB1 CCL25 UNK MICB IFT25 ZFTA TTC5 FSBP RHOQ AFG2A DPY30 MT1H CYP2A6 NXPH4 STK11 RAB3GAP1 TMEM260 OR2B3 DUSP16

Column: pone.0138726.s006.xlsx-random_modules-rand_514
Genes (66): ACTL7A OR5AN1 DYNLT3 FKBP1B ZNF83 PIGW TCTN2 PAMR1 SLAMF6 SLC4A1 PRSS58 SAMD10 OR10Q1 ZNF365 PNLIPRP2 ARL13A PTDSS2 ZNF709 SEC14L4 TMC5 UBE2A MLLT10 OTOL1 RBL1 CARHSP1 POU5F1 SP1 CMSS1 FBXL4 OR2W1 STK35 SLC6A1 CHRNA10 TAS2R10 TNS2 KLHL26 ASB10 FAM167A TRIM54 MCM3AP ACTRT2 SPEM1 ANKEF1 KIAA1328 PRSS50 LILRA2 MEOX1 KRTAP13-3 CALML6 MED13 ADGRF5 PXYLP1 RNF44 SNRNP35 RASD1 OR5AR1 FRAT1 EPS8L1 MPI PAOX VWA8 FLAD1 SMO CADM3 WNT1 TP53INP2

Column: pone.0138726.s006.xlsx-random_modules-rand_515
Genes (70): MYCBP2 CD52 AGR3 ACTN3 LEP GINS1 MPZL2 TMEM126B SDR42E2 HOXB8 GALNT10 HLA-DQB2 TCF7 OR2J3 RFC2 CHN1 TSPAN6 ACKR1 LCTL MPZL3 MUC7 EGFL8 GTSF1 PGAP2 OR6C6 DCBLD1 PON2 CCDC39 PRRT1 FKBP8 PANX1 TSEN34 ZNF215 OR2M3 MPC2 TRIM40 JAG2 AEN ZKSCAN2 RTBDN EIF3C KRTAP10-9 KCNH1 GDA DMRTA1 CCT3 TXLNB SLC1A1 ALAS2 SNRNP40 SOBP PUM2 HPX IBSP LDB3 CSPG4 TLCD1 RELN NSD1 PTGER1 CPA2 GBA2 C1orf53 RAB11A FGFBP3 PDZK1IP1 AMZ2 NCR3 TMEM70 PITX2

Column: pone.0138726.s006.xlsx-random_modules-rand_516
Genes (70): CSDE1 MLF1 DYDC2 CLIC3 RAB9B MCCD1 RNPS1 PLK3 PBRM1 CBX8 RHBDD2 IQCN GRAMD1C OCEL1 VCPKMT LSM1 ARL17A SLAIN1 RGL2 WHR1 OAS2 ZNF285 RPL27 RGPD3 TMEM263 SULF1 TMEM47 SENP8 SCAMP5 OR13C9 OR12D3 B3GALT4 DEDD MS4A6A PI16 RSPH4A GPX8 PPP2R3A S100A3 TTC5 CD28 IRF2BP1 NNT ENO2 CYP4A22 CFAP410 FAM135A DPP4 DHRS7C NXF1 RPS6KL1 ZBTB45 SAXO2 GATC FAF2 MT-CO2 IFNGR2 URB2 KRTDAP MYCT1 NNAT FOSB TMEM208 SH3GLB1 P2RY1 NOSIP MT1A UFSP2 G3BP1 ERO1A

Column: pone.0138726.s006.xlsx-random_modules-rand_517
Genes (66): CALM1 SP140 NTS R3HDM2 FOXG1 ZMYND11 TRIM27 DSTN RHEBL1 ADAP2 TEAD2 SNX29 OR4P4 PLXNB2 C10orf62 SART1 SEMA3E FAM167A TBC1D14 OR10Q1 CYP11B1 NEURL1 MANBAL SSX3 TMEM14C DDX60L SLC2A12 MBD2 ATG101 SKA2 MTO1 IQSEC3 MLH1 ZNF816 MAGEB16 FOXI2 LMF1 GSC2 STX5 CARTPT IER3 SCGN MSR1 SBNO2 ASAP2 BEND4 DYTN KRTAP3-3 ZFYVE26 RASEF KRTAP22-1 HSPB9 NELFE KIF4B PHYH KRT2 RHOV RABGEF1 EFCAB13 TPTE ZCCHC7 LDLRAD4 ZNF391 GRK6 SERPINB1 UPB1

Column: pone.0138726.s006.xlsx-random_modules-rand_518
Genes (72): ZNF827 GRAPL GCOM1 TAF13 ABRA ANKRD30BL FTCD DQX1 HSPA4 TTC38 MRPL45 VWF TNF ZNF274 GNRH1 CIMAP1D NTRK3 NOL11 BDH2 SLC15A4 UBQLN1 C4B IL32 MVK MYL5 TTLL1 EPB42 EIF5A2 H1-6 SLC4A1AP RRAGD STX4 PDE11A C2CD4D DOHH GALNT5 TRIM69 TTC32 SLC2A7 DENND6A MED22 C2 CLTRN STK38L ELAVL4 TAP1 SAE1 ZFP69 KASH5 OR8K3 ATP6V1F SMIM3 CD27 CDC14B PSMD11 MAP2K5 FAM76B GARIN3 IGSF9B TSSK4 CSN3 AURKA CRP RNF145 DAZAP2 SORCS1 OR1D2 GPR61 LRRTM2 UNG FLACC1 MT1H

Column: pone.0138726.s006.xlsx-random_modules-rand_519
Genes (65): LYPLA2 SLC25A40 UBLCP1 AMMECR1L BTBD18 KCNH7 LCN2 TPRN TMEM161A GET4 TARBP2 MGST2 CCDC77 PKD1L2 CTSE TNS2 PCDHGA9 B4GALNT3 MYO6 ZBTB39 ANKRD54 TOM1 SERINC2 DYNC2I1 GABRB3 H1-10 TBCE OR12D1 LDB1 DPEP1 SAMD5 LRRC42 WAC OR2B8 PLP1 SLC28A2 NXF2 MOGAT1 SGPP1 CLEC4D MYO19 IGSF5 CDCA3 NFIB HSD17B14 GPRC5D FUS MCTP1 BLID UBAC2 NCR1 ZGRF1 CCHCR1 CBLN2 SERINC5 DARS2 SLC16A6 ZNF532 PLPP6 SPRYD3 MAPK12 FSTL5 USP44 DOCK7 MRPS27

Column: pone.0138726.s006.xlsx-random_modules-rand_520
Genes (62): GNL1 OAZ2 MCMDC2 SPATC1 MRAP2 DMP1 OR2I1 SMIM2 RTN4 GHRH ZC3H7B RP9 SNX32 RNF43 CTIF SPIN4 MATCAP1 C3orf38 RIPPLY3 CCDC7 DNA2 APOF EEF2K SNRPA1 IFNA1 C5orf58 CD74 CRKL FUT9 TMEM254 NOS1 ZGRF1 SYNGR4 KISS1R HLA-DQB1 GALNT1 PKD2L2 RIBC2 LGALS2 USP26 TBC1D3B NME2 MXD1 CDC42EP2 OR51I2 NRIP3 FOXO1 LMNTD2 LCN9 ATP5MF-PTCD1 EIF4E2 KRT7 SLC39A12 TP53AIP1 GTPBP10 ZNF649 CDS2 SGSM2 USP13 ATP5PD OR51A2 ZNF621

Column: pone.0138726.s006.xlsx-random_modules-rand_521
Genes (69): RPS6KA2 ZNF441 IFT38 CCDC171 HLA-DQA2 FNIP1 CRYBA4 NOMO2 UTP18 LYSMD2 LPL PRR23A DLEU7 TM4SF19 SLC22A23 PRCP FAM187A OPRM1 OR8J3 SEC11C ZGPAT HMGN1 GPR21 APBA1 MGAT3 RNF5 APAF1 MGAT5 DCDC1 H2BC13 TAX1BP3 SPRR2E WDR83 DIPK1B DESI2 SLC22A17 TTR KHSRP RTBDN THTPA PCDHGA12 DRGX PTCHD3 NT5C ABHD17B TRAPPC6A CYB5B PI4K2A RGS4 ZNF479 KRTAP5-9 PCDHAC1 PPT2 BTF3L4 SAMD4A NAGS KRTAP5-4 HEATR9 GARIN5B LAMB1 ABHD16A SLC18A2 SPATA7 FOXJ3 GPHB5 MAPRE2 EPPIN SLC35F1 DUS3L

Column: pone.0138726.s006.xlsx-random_modules-rand_522
Genes (65): AGER MCHR2 IGF2BP1 EBNA1BP2 SERPINA6 CSH2 GOLGA6L2 SFXN2 EEF1D DDX39B TSEN34 EIF1AY DAPP1 HMCES LILRB1 PRPF3 TAL2 HNRNPCL1 OR5T2 AHSA1 MCEE MAGEA9B TVP23C-CDRT4 SURF2 ATF7IP ERG PEX11B LMAN2L BDH2 LRRC8E KRT86 TECRL VGLL3 CTSS F3 IFT54 SMG5 ZMPSTE24 MEX3A CTNND2 FAM3B RPP21 SLC33A2 ELF2 SLC9A1 AGAP1 SP7 GRWD1 NCS1 SYTL4 GRK7 SPRR2A PCIF1 CXorf49B FBXW9 TCF15 TMEM200A C12orf57 ETNPPL TAS2R7 AKR1C3 CHRNA4 HSPB6 CABP5 ARHGAP32

Column: pone.0138726.s006.xlsx-random_modules-rand_523
Genes (68): HMGN3 CEACAM3 FSD1 NLRC5 CMTM8 LGALS9B BAG6 OR11A1 ARMC9 UGT2B10 DECR1 C1QTNF2 ZNF408 EIF3A TAS2R43 FBH1 SLC35G5 CCDC33 ZNF552 LETMD1 DPYD CBX7 PTP4A3 ZSWIM1 PRR23A TSHB GFI1B ACTL7B OR5M3 MPV17 ZNF529 ABCC8 WDR33 PYDC1 KIF17 TTC24 FYN ZNF496 DDX42 INSRR TMEM9 INVS ELP5 TAPBP CCKBR DPEP2 UCN2 DDX3Y TMEM115 ERCC6L2 TAOK2 TASOR CARS2 PHF2 PROK2 KIF2B RADIL IFIT1 KIFBP RNF38 ENTREP2 RNF130 SMCO1 OR14J1 SLC51B NKX2-1 COL27A1 DRC2

Column: pone.0138726.s006.xlsx-random_modules-rand_524
Genes (63): SCX STYXL1 NBPF4 CTRB1 ZNF214 TIGAR MANEA ZC4H2 HS1BP3 FGD4 SNAPC1 RPTN HTR3B CHRNA9 RPL8 SURF1 C1RL CCDC142 ZBTB26 SLC19A1 FBXW11 TSEN34 PTPRR SYTL2 XPO1 RBMXL2 POU5F1 BCAN FAM177A1 DMXL1 DDAH2 MYOCD ZNF747 PPRC1 OR5W2 PFAS HES3 POTEF DCP2 DEPTOR NUDT2 ERCC1 GAGE1 ELAC2 MCCD1 BCL2L1 TNXB OR2B3 NEU1 RBM33 FMO2 OR4Q3 PTPN20 ZSWIM6 SMARCC1 NBR1 GPR137 UAP1 ATP2B4 TERT PAGE2B TEX101 C4BPB

Column: pone.0138726.s006.xlsx-random_modules-rand_525
Genes (64): UPP1 AMOTL1 OR51A2 ATP1B4 H2AB1 TAF13 BAZ1A TATDN2 C6orf136 VEGFD ISM2 ZSWIM4 TRMT1L GSTO1 RHCG CDON DDTL MRGPRX4 FTCD LEO1 MTCH2 SLC26A1 RNF224 B3GNT6 WFDC13 MYH9 SESN3 PHETA2 EGFR CYBB FOSL2 SCYL2 CCN5 RDH13 BRPF1 SFXN4 ANAPC15 C6orf163 SPART NHERF2 UBE2N OR2M7 GRIA4 SLC6A9 NMRK2 UBXN2B GFPT1 SEL1L CEACAM3 IMPG2 SLC2A14 CBX2 HTR1B ADA NEDD4 GLIPR1L1 H4C2 SNX21 RSPO1 TBC1D28 PRRC2A MAMLD1 BTLA RHBG

Column: pone.0138726.s006.xlsx-random_modules-rand_526
Genes (73): LPCAT4 KCNA4 PLA2G7 IQCH HSPA5 DEFB130A KDR PIAS3 UBIAD1 GAGE10 TOP6BL PRCC FANCL CYP2W1 KIF6 CPSF3 SNUPN TP53BP1 IMMP1L HIGD2A GPR174 SSTR2 PPP4R3C LMF2 OR6K2 EPHX1 ZNF605 LTB4R2 DNAJC25-GNG10 ZFP57 SMARCA4 C9orf153 ASPDH MON1A MPC1L ALDH3A2 MOSMO CLIP2 UBD AMY2A KRT20 PCED1A SPECC1 EPHB3 CALHM6 S100A8 BTBD9 MSANTD3-TMEFF1 NAA60 KCNIP2 CBLN1 HLA-DQB2 CLN5 TFF3 TCERG1L STMN2 PCMTD2 OR6C70 TAP1 ALKBH8 CPS1 YWHAE LIPE OR11A1 CHFR ABHD2 IL2RG TSLIG2 CYP2J2 FCER2 DEFB135 RSPO4 NDUFAF7
